Paper: PMC4651136
Source: Rummagene, which extracts columns of genes from supplementary tables. Genes are given as human symbols even where the study used another organism, and not in the table's order.

Column: bjc2015329a.nxml--Unnamed_0
Caption: with a significant effect of change from baseline on PFS (P=0.0018; multiple testing-adjusted FDR=0.0478; **Table 3**)  Effect of plasma marker changes from baseline on PFSProteinIL8IL10VEGFACXCL12CSF2VEGFCIL5EndostatinPDGFATNFIL4FGF2sVEGFR3THBS2FGF1PlGFANGPT2IL1BPDGFBIL12IL2sVEGFR2HGFIFNGANGPT1VEGFDIL6
Genes (22): ANGPT1 ANGPT2 CSF2 CXCL12 CXCL8 FGF1 FGF2 HGF IFNG IL10 IL1B IL2 IL4 IL5 IL6 PDGFA PDGFB THBS2 TNF VEGFA VEGFC VEGFD
